Paper: PMC7111261
Source: Rummagene, which extracts columns of genes from supplementary tables. Genes are given as human symbols even where the study used another organism, and not in the table's order.

Column: supp_gad.330746.119_Supplemental_Table_S1.xlsx-KEGG_Pathways-KEGG_hsa00010
Caption: Supplemental Material
Genes (68): ACSS1, ACSS2, ADH1A, ADH1B, ADH1C, ADH4, ADH5, ADH6, ADH7, ADPGK, AKR1A1, ALDH1A3, ALDH1B1, ALDH2, ALDH3A1, ALDH3A2, ALDH3B1, ALDH3B2, ALDH7A1, ALDH9A1, ALDOA, ALDOB, ALDOC, BPGM, DLAT, DLD, ENO1, ENO2, ENO3, ENO4, FBP1, FBP2, G6PC1, G6PC2, G6PC3, GALM, GAPDH, GAPDHS, GCK, GPI, HK1, HK2, HK3, HKDC1, LDHA, LDHAL6A, LDHAL6B, LDHB, LDHC, MINPP1, PCK1, PCK2, PDHA1, PDHA2, PDHB, PFKL, PFKM, PFKP, PGAM1, PGAM2, PGAM4, PGK1, PGK2, PGM1, PGM2, PKLR, PKM, TPI1

Column: supp_gad.330746.119_Supplemental_Table_S1.xlsx-KEGG_Pathways-KEGG_hsa00030
Caption: Supplemental Material
Genes (30): ALDOA, ALDOB, ALDOC, DERA, FBP1, FBP2, G6PD, GLYCTK, GPI, H6PD, IDNK, PFKL, PFKM, PFKP, PGD, PGLS, PGM1, PGM2, PRPS1, PRPS1L1, PRPS2, RBKS, RGN, RPE, RPEL1, RPIA, TALDO1, TKT, TKTL1, TKTL2

Column: supp_gad.330746.119_Supplemental_Table_S1.xlsx-KEGG_Pathways-KEGG_hsa00480
Caption: Supplemental Material
Genes (55): ANPEP, CHAC1, CHAC2, G6PD, GCLC, GCLM, GGCT, GGT1, GGT5, GGT6, GGT7, GPX1, GPX2, GPX3, GPX4, GPX5, GPX6, GPX7, GPX8, GSR, GSS, GSTA1, GSTA2, GSTA3, GSTA4, GSTA5, GSTK1, GSTM1, GSTM2, GSTM3, GSTM4, GSTM5, GSTO1, GSTO2, GSTP1, GSTT1, GSTT2, GSTT2B, HPGDS, IDH1, IDH2, LAP3, MGST1, MGST2, MGST3, NAT8, ODC1, OPLAH, PGD, RRM1, RRM2, RRM2B, SMS, SRM, TXNDC12

Column: supp_gad.330746.119_Supplemental_Table_S1.xlsx-KEGG_Pathways-KEGG_hsa00471
Caption: Supplemental Material
Genes (5): DGLUCY, GLS, GLS2, GLUD1, GLUD2

Column: supp_gad.330746.119_Supplemental_Table_S1.xlsx-KEGG_Pathways-KEGG_hsa00020
Caption: Supplemental Material
Genes (30): ACLY, ACO1, ACO2, CS, DLAT, DLD, DLST, FH, IDH1, IDH2, IDH3A, IDH3B, IDH3G, MDH1, MDH2, OGDH, OGDHL, PC, PCK1, PCK2, PDHA1, PDHA2, PDHB, SDHA, SDHB, SDHC, SDHD, SUCLA2, SUCLG1, SUCLG2

Column: supp_gad.330746.119_Supplemental_Table_S1.xlsx-KEGG_Pathways-KEGG_hsa00190
Caption: Supplemental Material
Genes (133): ATP12A, ATP4A, ATP4B, ATP5F1A, ATP5F1B, ATP5F1C, ATP5F1D, ATP5F1E, ATP5MC1, ATP5MC2, ATP5MC3, ATP5ME, ATP5MF, ATP5MG, ATP5PB, ATP5PD, ATP5PF, ATP5PO, ATP6AP1, ATP6V0A1, ATP6V0A2, ATP6V0A4, ATP6V0B, ATP6V0C, ATP6V0D1, ATP6V0D2, ATP6V0E1, ATP6V0E2, ATP6V1A, ATP6V1B1, ATP6V1B2, ATP6V1C1, ATP6V1C2, ATP6V1D, ATP6V1E1, ATP6V1E2, ATP6V1F, ATP6V1G1, ATP6V1G2, ATP6V1G3, ATP6V1H, COX10, COX11, COX15, COX17, COX4I1, COX4I2, COX5A, COX5B, COX6A1, COX6A2, COX6B1, COX6B2, COX6C, COX7A1, COX7A2, COX7A2L, COX7B, COX7B2, COX7C, COX8A, COX8C, COXFA4, COXFA4L2, CYC1, LHPP, MT-ATP6, MT-ATP8, MT-CO1, MT-CO2, MT-CO3, MT-CYB, MT-ND1, MT-ND2, MT-ND3, MT-ND4, MT-ND4L, MT-ND5, MT-ND6, NDUFA1, NDUFA10, NDUFA11, NDUFA12, NDUFA13, NDUFA2, NDUFA3, NDUFA5, NDUFA6, NDUFA7, NDUFA8, NDUFA9, NDUFAB1, NDUFB1, NDUFB10, NDUFB11, NDUFB2, NDUFB3, NDUFB4, NDUFB5, NDUFB6, NDUFB7, NDUFB8, NDUFB9, NDUFC1, NDUFC2, NDUFC2-KCTD14, NDUFS1, NDUFS2, NDUFS3, NDUFS4, NDUFS5, NDUFS6, NDUFS7, NDUFS8, NDUFV1, NDUFV2, NDUFV3, PPA1, PPA2, SDHA, SDHB, SDHC, SDHD, TCIRG1, UQCR10, UQCR11, UQCRB, UQCRC1, UQCRC2, UQCRFS1, UQCRH, UQCRHL, UQCRQ

Column: supp_gad.330746.119_Supplemental_Table_S1.xlsx-KEGG_Pathways-KEGG_hsa00620
Caption: Supplemental Material
Genes (39): ACACA, ACACB, ACAT1, ACAT2, ACOT12, ACSS1, ACSS2, ACYP1, ACYP2, ALDH1B1, ALDH2, ALDH3A2, ALDH7A1, ALDH9A1, DLAT, DLD, FH, GLO1, GRHPR, HAGH, LDHA, LDHAL6A, LDHAL6B, LDHB, LDHC, LDHD, MDH1, MDH2, ME1, ME2, ME3, PC, PCK1, PCK2, PDHA1, PDHA2, PDHB, PKLR, PKM

Column: supp_gad.330746.119_Supplemental_Table_S1.xlsx-KEGG_Pathways-KEGG_hsa00071
Caption: Supplemental Material
Genes (44): ACAA1, ACAA2, ACADL, ACADM, ACADS, ACADSB, ACADVL, ACAT1, ACAT2, ACOX1, ACOX3, ACSBG1, ACSBG2, ACSL1, ACSL3, ACSL4, ACSL5, ACSL6, ADH1A, ADH1B, ADH1C, ADH4, ADH5, ADH6, ADH7, ALDH1B1, ALDH2, ALDH3A2, ALDH7A1, ALDH9A1, CPT1A, CPT1B, CPT1C, CPT2, CYP4A11, CYP4A22, ECHS1, ECI1, ECI2, EHHADH, GCDH, HADH, HADHA, HADHB

Column: supp_gad.330746.119_Supplemental_Table_S1.xlsx-KEGG_Pathways-KEGG_hsa00270
Caption: Supplemental Material
Genes (46): ADI1, AGXT2, AHCY, AHCYL1, AHCYL2, AMD1, APIP, BCAT1, BCAT2, BHMT, BHMT2, CBS, CDO1, CTH, DNMT1, DNMT3A, DNMT3B, ENOPH1, GCLC, GCLM, GOT1, GOT2, GSS, IL4I1, KYAT1, KYAT3, LDHA, LDHAL6A, LDHAL6B, LDHB, LDHC, MAT1A, MAT2A, MAT2B, MDH1, MDH2, MPST, MRI1, MTAP, MTR, SDS, SDSL, SMS, SRM, TAT, TST

Column: supp_gad.330746.119_Supplemental_Table_S1.xlsx-KEGG_Pathways-KEGG_hsa00670
Caption: Supplemental Material
Genes (20): ALDH1L1, ALDH1L2, AMT, ATIC, DHFR, DHFR2, FTCD, GART, MTFMT, MTHFD1, MTHFD1L, MTHFD2, MTHFD2L, MTHFR, MTHFS, MTR, SHMT1, SHMT2, ST20-MTHFS, TYMS

Column: supp_gad.330746.119_Supplemental_Table_S1.xlsx-KEGG_Pathways-KEGG_hsa00260
Caption: Supplemental Material
Genes (39): AGXT, AGXT2, ALAS1, ALAS2, ALDH7A1, AMT, AOC2, AOC3, BHMT, BPGM, CBS, CHDH, CTH, DAO, DLD, DMGDH, GAMT, GATM, GCAT, GCSH, GLDC, GLYCTK, GNMT, GRHPR, MAOA, MAOB, PGAM1, PGAM2, PGAM4, PHGDH, PIPOX, PSAT1, PSPH, SARDH, SDS, SDSL, SHMT1, SHMT2, SRR

Column: supp_gad.330746.119_Supplemental_Table_S1.xlsx-KEGG_Pathways-TOTAL_KEGG_metabolic_paths_416
Caption: Supplemental Material
Genes (414): ACAA1, ACAA2, ACACA, ACACB, ACADL, ACADM, ACADS, ACADSB, ACADVL, ACAT1, ACAT2, ACLY, ACO1, ACO2, ACOT12, ACOX1, ACOX3, ACSBG1, ACSBG2, ACSL1, ACSL3, ACSL4, ACSL5, ACSL6, ACSS1, ACSS2, ACYP1, ACYP2, ADH1A, ADH1B, ADH1C, ADH4, ADH5, ADH6, ADH7, ADI1, ADPGK, AGXT, AGXT2, AHCY, AHCYL1, AHCYL2, AKR1A1, ALAS1, ALAS2, ALDH1A3, ALDH1B1, ALDH1L1, ALDH1L2, ALDH2, ALDH3A1, ALDH3A2, ALDH3B1, ALDH3B2, ALDH7A1, ALDH9A1, ALDOA, ALDOB, ALDOC, AMD1, AMT, ANPEP, AOC2, AOC3, APIP, ATIC, ATP12A, ATP4A, ATP4B, ATP5F1A, ATP5F1B, ATP5F1C, ATP5F1D, ATP5F1E, ATP5MC1, ATP5MC2, ATP5MC3, ATP5ME, ATP5MF, ATP5MG, ATP5PB, ATP5PD, ATP5PF, ATP5PO, ATP6AP1, ATP6V0A1, ATP6V0A2, ATP6V0A4, ATP6V0B, ATP6V0C, ATP6V0D1, ATP6V0D2, ATP6V0E1, ATP6V0E2, ATP6V1A, ATP6V1B1, ATP6V1B2, ATP6V1C1, ATP6V1C2, ATP6V1D, ATP6V1E1, ATP6V1E2, ATP6V1F, ATP6V1G1, ATP6V1G2, ATP6V1G3, ATP6V1H, BCAT1, BCAT2, BHMT, BHMT2, BPGM, CBS, CDO1, CHAC1, CHAC2, CHDH, COX10, COX11, COX15, COX17, COX4I1, COX4I2, COX5A, COX5B, COX6A1, COX6A2, COX6B1, COX6B2, COX6C, COX7A1, COX7A2, COX7A2L, COX7B, COX7B2, COX7C, COX8A, COX8C, COXFA4, COXFA4L2, CPT1A, CPT1B, CPT1C, CPT2, CS, CTH, CYC1, CYP4A11, CYP4A22, DAO, DERA, DGLUCY, DHFR, DHFR2, DLAT, DLD, DLST, DMGDH, DNMT1, DNMT3A, DNMT3B, ECHS1, ECI1, ECI2, EHHADH, ENO1, ENO2, ENO3, ENO4, ENOPH1, FBP1, FBP2, FH, FTCD, G6PC1, G6PC2, G6PC3, G6PD, GALM, GAMT, GAPDH, GAPDHS, GART, GATM, GCAT, GCDH, GCK, GCLC, GCLM, GCSH, GGCT, GGT1, GGT5, GGT6, GGT7, GLDC, GLO1, GLS, GLS2, GLUD1, GLUD2, GLYCTK, GNMT, GOT1, GOT2, GPI, GPX1, GPX2, GPX3, GPX4, GPX5, GPX6, GPX7, GPX8, GRHPR, GSR, GSS, GSTA1, GSTA2, GSTA3, GSTA4, GSTA5, GSTK1, GSTM1, GSTM2, GSTM3, GSTM4, GSTM5, GSTO1, GSTO2, GSTP1, GSTT1, GSTT2, GSTT2B, H6PD, HADH, HADHA, HADHB, HAGH, HK1, HK2, HK3, HKDC1, HPGDS, IDH1, IDH2, IDH3A, IDH3B, IDH3G, IDNK, IL4I1, KYAT1, KYAT3, LAP3, LDHA, LDHAL6A, LDHAL6B, LDHB, LDHC, LDHD, LHPP, MAOA, MAOB, MAT1A, MAT2A, MAT2B, MDH1, MDH2, ME1, ME2, ME3, MGST1, MGST2, MGST3, MINPP1, MPST, MRI1, MT-ATP6, MT-ATP8, MT-CO1, MT-CO2, MT-CO3, MT-CYB, MT-ND1, MT-ND2, MT-ND3, MT-ND4, MT-ND4L, MT-ND5, MT-ND6, MTAP, MTFMT, MTHFD1, MTHFD1L, MTHFD2, MTHFD2L, MTHFR, MTHFS, MTR, NAT8, NDUFA1, NDUFA10, NDUFA11, NDUFA12, NDUFA13, NDUFA2, NDUFA3, NDUFA5, NDUFA6, NDUFA7, NDUFA8, NDUFA9, NDUFAB1, NDUFB1, NDUFB10, NDUFB11, NDUFB2, NDUFB3, NDUFB4, NDUFB5, NDUFB6, NDUFB7, NDUFB8, NDUFB9, NDUFC1, NDUFC2, NDUFC2-KCTD14, NDUFS1, NDUFS2, NDUFS3, NDUFS4, NDUFS5, NDUFS6, NDUFS7, NDUFS8, NDUFV1, NDUFV2, NDUFV3, ODC1, OGDH, OGDHL, OPLAH, PC, PCK1, PCK2, PDHA1, PDHA2, PDHB, PFKL, PFKM, PFKP, PGAM1, PGAM2, PGAM4, PGD, PGK1, PGK2, PGLS, PGM1, PGM2, PHGDH, PIPOX, PKLR, PKM, PPA1, PPA2, PRPS1, PRPS1L1, PRPS2, PSAT1, PSPH, RBKS, RGN, RPE, RPEL1, RPIA, RRM1, RRM2, RRM2B, SARDH, SDHA, SDHB, SDHC, SDHD, SDS, SDSL, SHMT1, SHMT2, SMS, SRM, SRR, ST20-MTHFS, SUCLA2, SUCLG1, SUCLG2, TALDO1, TAT, TCIRG1, TKT, TKTL1, TKTL2, TPI1, TST, TXNDC12, TYMS, UQCR10, UQCR11, UQCRB, UQCRC1, UQCRC2, UQCRFS1, UQCRH, UQCRHL, UQCRQ

Column: supp_gad.330746.119_Supplemental_Table_S1.xlsx-Glutamine_Transporters-TOTAL_Glutamine_transporters
Caption: Supplemental Material
Genes (14): SLC1A5, SLC38A1, SLC38A2, SLC38A3, SLC38A5, SLC38A7, SLC38A8, SLC6A14, SLC6A19, SLC7A5, SLC7A6, SLC7A7, SLC7A8, SLC7A9

Column: supp_gad.330746.119_Supplemental_Table_S1.xlsx-Metabolic_ROS_gene_set_430-Metabolic_ROS_homeostasis_gene_set_430_genes
Caption: Supplemental Material
Genes (428): ACAA1, ACAA2, ACACA, ACACB, ACADL, ACADM, ACADS, ACADSB, ACADVL, ACAT1, ACAT2, ACLY, ACO1, ACO2, ACOT12, ACOX1, ACOX3, ACSBG1, ACSBG2, ACSL1, ACSL3, ACSL4, ACSL5, ACSL6, ACSS1, ACSS2, ACYP1, ACYP2, ADH1A, ADH1B, ADH1C, ADH4, ADH5, ADH6, ADH7, ADI1, ADPGK, AGXT, AGXT2, AHCY, AHCYL1, AHCYL2, AKR1A1, ALAS1, ALAS2, ALDH1A3, ALDH1B1, ALDH1L1, ALDH1L2, ALDH2, ALDH3A1, ALDH3A2, ALDH3B1, ALDH3B2, ALDH7A1, ALDH9A1, ALDOA, ALDOB, ALDOC, AMD1, AMT, ANPEP, AOC2, AOC3, APIP, ATIC, ATP12A, ATP4A, ATP4B, ATP5F1A, ATP5F1B, ATP5F1C, ATP5F1D, ATP5F1E, ATP5MC1, ATP5MC2, ATP5MC3, ATP5ME, ATP5MF, ATP5MG, ATP5PB, ATP5PD, ATP5PF, ATP5PO, ATP6AP1, ATP6V0A1, ATP6V0A2, ATP6V0A4, ATP6V0B, ATP6V0C, ATP6V0D1, ATP6V0D2, ATP6V0E1, ATP6V0E2, ATP6V1A, ATP6V1B1, ATP6V1B2, ATP6V1C1, ATP6V1C2, ATP6V1D, ATP6V1E1, ATP6V1E2, ATP6V1F, ATP6V1G1, ATP6V1G2, ATP6V1G3, ATP6V1H, BCAT1, BCAT2, BHMT, BHMT2, BPGM, CBS, CDO1, CHAC1, CHAC2, CHDH, COX10, COX11, COX15, COX17, COX4I1, COX4I2, COX5A, COX5B, COX6A1, COX6A2, COX6B1, COX6B2, COX6C, COX7A1, COX7A2, COX7A2L, COX7B, COX7B2, COX7C, COX8A, COX8C, COXFA4, COXFA4L2, CPT1A, CPT1B, CPT1C, CPT2, CS, CTH, CYC1, CYP4A11, CYP4A22, DAO, DERA, DGLUCY, DHFR, DHFR2, DLAT, DLD, DLST, DMGDH, DNMT1, DNMT3A, DNMT3B, ECHS1, ECI1, ECI2, EHHADH, ENO1, ENO2, ENO3, ENO4, ENOPH1, FBP1, FBP2, FH, FTCD, G6PC1, G6PC2, G6PC3, G6PD, GALM, GAMT, GAPDH, GAPDHS, GART, GATM, GCAT, GCDH, GCK, GCLC, GCLM, GCSH, GGCT, GGT1, GGT5, GGT6, GGT7, GLDC, GLO1, GLS, GLS2, GLUD1, GLUD2, GLYCTK, GNMT, GOT1, GOT2, GPI, GPX1, GPX2, GPX3, GPX4, GPX5, GPX6, GPX7, GPX8, GRHPR, GSR, GSS, GSTA1, GSTA2, GSTA3, GSTA4, GSTA5, GSTK1, GSTM1, GSTM2, GSTM3, GSTM4, GSTM5, GSTO1, GSTO2, GSTP1, GSTT1, GSTT2, GSTT2B, H6PD, HADH, HADHA, HADHB, HAGH, HK1, HK2, HK3, HKDC1, HPGDS, IDH1, IDH2, IDH3A, IDH3B, IDH3G, IDNK, IL4I1, KYAT1, KYAT3, LAP3, LDHA, LDHAL6A, LDHAL6B, LDHB, LDHC, LDHD, LHPP, MAOA, MAOB, MAT1A, MAT2A, MAT2B, MDH1, MDH2, ME1, ME2, ME3, MGST1, MGST2, MGST3, MINPP1, MPST, MRI1, MT-ATP6, MT-ATP8, MT-CO1, MT-CO2, MT-CO3, MT-CYB, MT-ND1, MT-ND2, MT-ND3, MT-ND4, MT-ND4L, MT-ND5, MT-ND6, MTAP, MTFMT, MTHFD1, MTHFD1L, MTHFD2, MTHFD2L, MTHFR, MTHFS, MTR, NAT8, NDUFA1, NDUFA10, NDUFA11, NDUFA12, NDUFA13, NDUFA2, NDUFA3, NDUFA5, NDUFA6, NDUFA7, NDUFA8, NDUFA9, NDUFAB1, NDUFB1, NDUFB10, NDUFB11, NDUFB2, NDUFB3, NDUFB4, NDUFB5, NDUFB6, NDUFB7, NDUFB8, NDUFB9, NDUFC1, NDUFC2, NDUFC2-KCTD14, NDUFS1, NDUFS2, NDUFS3, NDUFS4, NDUFS5, NDUFS6, NDUFS7, NDUFS8, NDUFV1, NDUFV2, NDUFV3, ODC1, OGDH, OGDHL, OPLAH, PC, PCK1, PCK2, PDHA1, PDHA2, PDHB, PFKL, PFKM, PFKP, PGAM1, PGAM2, PGAM4, PGD, PGK1, PGK2, PGLS, PGM1, PGM2, PHGDH, PIPOX, PKLR, PKM, PPA1, PPA2, PRPS1, PRPS1L1, PRPS2, PSAT1, PSPH, RBKS, RGN, RPE, RPEL1, RPIA, RRM1, RRM2, RRM2B, SARDH, SDHA, SDHB, SDHC, SDHD, SDS, SDSL, SHMT1, SHMT2, SLC1A5, SLC38A1, SLC38A2, SLC38A3, SLC38A5, SLC38A7, SLC38A8, SLC6A14, SLC6A19, SLC7A5, SLC7A6, SLC7A7, SLC7A8, SLC7A9, SMS, SRM, SRR, ST20-MTHFS, SUCLA2, SUCLG1, SUCLG2, TALDO1, TAT, TCIRG1, TKT, TKTL1, TKTL2, TPI1, TST, TXNDC12, TYMS, UQCR10, UQCR11, UQCRB, UQCRC1, UQCRC2, UQCRFS1, UQCRH, UQCRHL, UQCRQ

Column: supp_gad.330746.119_Supplemental_Table_S4.xlsx-ChIP-qPCR_primers-Human_ChIP-qPCR
Caption: Supplemental Material
Genes (18): ACO2, FH, GCLC, GCLM, GGT6, GLS, GLUD1, GSR, GSTA3, IDH1, IDH2, IDH3A, IDH3B, SDHA, SDHB, SLC38A1, SLC38A2, SUCLG1

Column: supp_gad.330746.119_Supplemental_Table_S4.xlsx-qRT-PCR_primers-Human_qRT-PCR
Caption: Supplemental Material
Genes (16): ESRRA, ESRRG, GCLC, GCLM, GLS, GSR, GSTA3, IDH1, IDH2, IDH3A, MDH2, OGDH, SDHB, SLC38A1, SLC38A2, SUCLG1
